Paper: PMC12703266 (part 1 of 2)
Gene lists read by software from the paper's tables and supplementary files (Rummagene). Names were converted to human gene symbols, whatever the organism studied; row order is not kept.

Column: gutjnl-75-1-s002.pdf-1-Unnamed_1; gutjnl-75-1-s002.pdf-1-Unnamed_2
Genes (39): ABCA4 ABCG2 ACAT1 ACAT2 ACSL3 ACTA2 ADGRE1 ADGRG4 ALDH2 ALDOB ANO1 ANPEP ANXA10 APOB APOC1 APOC3 APOD AQP11 AQP3 AQP5 AQP7 AQP8 AREG ASCL2 ATOH1 ATP2A3 ATP4A ATP4B AXIN2 BEST2 BEST4 BHLHA15 BHLHE40 BIRC3 CA1 CA12 CA4 CBLIF CCK

Column: gutjnl-75-1-s002.pdf-1-Unnamed_5; gutjnl-75-1-s002.pdf-1-Unnamed_6
Genes (39): PECAM1 PKP2 PLIN2 PLIN3 PLVAP PMAIP1 POSTN POU2F3 PPA1 PRDM1 PROM1 PROX1 PRSS23 PTGDR2 PTGR1 PTGS1 PTPRC RAMP1 RARRES2 RBP2 REG1B REG4 RGMB RORC SATB2 SCNN1A SCNN1B SDC1 SDHB SELL SH2D6 SI SIGLEC8 SLC2A1 SLC2A10 SLC2A5 SLC3A1 SLC5A1 SLC5A5

Column: gutjnl-75-1-s002.pdf-2-CCL20; gutjnl-75-1-s002.pdf-2-ENSG00000115009
Genes (41): CCL21 CCL23 CCL25 CCL5 CCR10 CCR3 CCR4 CCR6 CCR7 CD14 CD163 CD19 CD1C CD2 CD22 CD24 CD27 CD274 CD320 CD33 CD38 CD3E CD4 CD44 CD59 CD68 CD69 CD79A CD86 CD8A CDCA7 CDH17 CDK6 CDX1 CDX2 CEACAM5 CFTR CHIA CLDN15 CLDN18 CLEC4C

Column: gutjnl-75-1-s002.pdf-2-IL1B; gutjnl-75-1-s002.pdf-2-ENSG00000125538
Genes (41): IL1R2 IL2 IL21 IL24 IL2RA IL33R IL4 IL4R IL5 IL6 IL7R IL9 INSL5 IRAG2 IRF4 IRF8 ITGAE ITGAM ITLN2 KIT KLRB1 KLRD1 KRT18 KRT8 LCT LEFTY1 LGR5 LMNA LRIG1 LTB MKI67 MLN MMP1 MMP2 MMP3 MS4A1 MS4A2 MTTP MUC1 MUC12 MUC17

Column: gutjnl-75-1-s002.pdf-2-SLC7A7; gutjnl-75-1-s002.pdf-2-ENSG00000155465
Genes (41): SLC10A2 SLC15A1 SLC23A1 SLC26A2 SLC2A2 SLC35A1 SLC35A2 SLC35A3 SLC37A4 SLC38A1 SLC38A2 SLC39A7 SLC39A8 SLC44A1 SLC44A3 SLC51A SLC51B SLC7A9 SLC9A2 SLFN12L SMIM24 SMOC2 SOX2 SOX8 SOX9 SPDEF SPINT2 STMN1 SYP TAC1 TACSTD2 TAGLN TAS1R3 TBX21 TCN2 TFF2 TGFB1 TIGIT TNFRSF18 TNFRSF19 TOP2A

Column: gutjnl-75-1-s002.pdf-3-CLEC10A; gutjnl-75-1-s002.pdf-3-ENSG00000132514
Genes (16): CLEC3B CLEC9A CLU COL3A1 CPA2 CPA3 CPS1 CTLA4 CXCL1 CXCL13 CXCL2 CXCL5 CXCL6 CXCR3 CXCR4 CXCR5

Column: gutjnl-75-1-s002.pdf-3-MUC3A; gutjnl-75-1-s002.pdf-3-ENSG00000169894
Genes (16): MUC4 MUC5B MUC6 MZB1 NCR1 NKG7 NMB NUPR1 NXPE4 OAT OLFM4 OST4 OTOP2 PCNA PDGFRA PDGFRB

Column: gutjnl-75-1-s002.pdf-3-TPM2
Genes (9): CEACAM7 NCOR2 TPSAB1 TRAF4 TSC22D3 TYROBP VIL1 VIM WFDC2

Column: gutjnl-75-1-s002.pdf-3-ENSG00000198467
Genes (8): CEACAM7 TPSAB1 TRAF4 TSC22D3 TYROBP VIL1 VIM WFDC2

Column: gutjnl-75-1-s002.pdf-5-Unnamed_0
Genes (17): ANO1 ANXA10 AQP5 ATP4A ATP4B CBLIF CCKBR CLDN18 CLU CXCL2 FOXQ1 GKN2 MUC1 MUC6 SLC5A5 TACSTD2 TFF2

Column: gutjnl-75-1-s002.pdf-8-Unnamed_0
Genes (28): ALDOB ANPEP APOB APOC3 AQP11 AQP3 AQP7 BIRC3 CCL20 CCL25 CLDN15 CPS1 CYP4F2 DMBT1 DNASE1 DPEP1 FABP2 MTTP MUC17 OAT PLIN2 PTGR1 RBP2 REG1B REG4 SI SLC2A5 SLC3A1

Column: gutjnl-75-1-s002.pdf-10-Unnamed_0
Genes (21): ACAT1 ACAT2 AQP8 CA1 CA12 CA4 CEACAM5 CEACAM7 CFTR FAM3D LEFTY1 MUC12 NUPR1 NXPE4 RARRES2 SATB2 SCNN1B SLC26A2 SLC39A8 SLC44A1 WFDC2

Column: gutjnl-75-1-s002.pdf-12-LGR5
Genes (11): LRIG1 MKI67 OLFM4 RAMP1 REG1B RGMB SMOC2 SOX2 SOX9 STMN1 TOP2A

Column: gutjnl-75-1-s002.pdf-12-SLC5A1
Genes (11): SLC10A2 SLC15A1 SLC23A1 SLC2A2 SLC37A4 SLC51A SLC6A19 SLC7A7 SLC7A9 SMIM24 TCN2

Column: gutjnl-75-1-s002.pdf-14-Unnamed_1
Genes (39): ACTA2 ALDH2 ANO1 ANXA10 AREG ATP2A3 BHLHE40 BIRC3 CD59 CD68 CEACAM5 CLDN18 FAM3B FOXQ1 GKN2 HMGCR ID1 ID3 IL1B IL1R2 KRT18 KRT8 LMNA MUC1 MUC4 POSTN PTGR1 SCNN1A SCNN1B SDC1 SLC2A1 SLC2A10 SLC38A2 SLC44A1 SLC5A5 TACSTD2 TAGLN TFF2 TPM2

Column: gutjnl-75-1-s002.pdf-14-Unnamed_2
Genes (39): ALDH2 ANO1 ANXA10 BIRC3 CD163 CD19 CD27 CD38 CD59 CD79A CLDN18 COL3A1 CXCL5 CXCR4 FCER1G FOXQ1 GKN2 IL1B IRAG2 IRF4 ITGAM KRT18 KRT8 LTB MUC1 MZB1 PECAM1 PLVAP POSTN PRDM1 PTPRC SELL SLC5A5 TACSTD2 TFF2 TGFB1 TSC22D3 TYROBP VIM

Column: gutjnl-75-1-s002.pdf-14-Unnamed_3
Genes (39): ACAT2 ACSL3 ALDH2 ANO1 ANXA10 BHLHE40 BIRC3 CD59 CLDN18 CLU CXCL2 CXCL5 FABP5 FAM3B FOXQ1 FUT4 GKN2 HMGB2 HMGCR ID3 KRT18 KRT8 LMNA MKI67 MMP1 MUC1 MUC4 PCNA PTGR1 SLC38A2 SLC44A1 SLC9A2 SOX9 STMN1 TACSTD2 TAGLN TFF2 TOP2A TPM2

Column: gutjnl-75-1-s002.pdf-14-Stomach
Genes (39): ACSL3 AQP5 ASCL2 AXIN2 CD24 CD44 CD59 CDCA7 CFTR CLU FAM3B FAM3D LEFTY1 LGR5 LRIG1 MUC1 MUC6 OLFM4 PPA1 PROM1 PRSS23 RAMP1 REG1B RGMB RORC SCNN1A SLC2A10 SLC39A8 SLC44A3 SMOC2 SOX2 SOX9 SPDEF SPINT2 TFF2 TNFRSF19 TSC22D3 VIM WFDC2

Column: gutjnl-75-1-s002.pdf-14-Unnamed_4
Genes (39): APOD AQP5 ASCL2 AXIN2 CD24 CD44 CD59 CDCA7 CFTR CLU COL3A1 CXCR4 FAM3D FN1 LEFTY1 LGR5 LRIG1 MMP2 MUC1 MUC6 OLFM4 PDGFRA PPA1 PROM1 PRSS23 PTGDR2 RAMP1 REG1B SMOC2 SOX2 SOX8 SOX9 SPDEF TFF2 TGFB1 TNFRSF19 TSC22D3 VIM WFDC2

Column: gutjnl-75-1-s002.pdf-14-Unnamed_5
Genes (39): ACAT1 ACSL3 ANXA10 AQP3 AQP5 ATP4A ATP4B BIRC3 CBLIF CCKBR CD24 CD44 CD59 CDK6 CLDN18 CLU CPA2 CXCL2 FAM3B FAM3D KIT LRIG1 MUC1 MUC6 NUPR1 PRSS23 RAMP1 REG1B RGMB RORC SLC38A2 SLC9A2 SOX2 SOX9 SPDEF TAGLN TPM2 TSC22D3 VIM

Column: gutjnl-75-1-s002.pdf-14-Unnamed_6
Genes (39): ACAT1 ACSL3 ANXA10 APOD ATP4A ATP4B CA12 CBLIF CCKBR CD24 CD59 CDK6 CHIA CLDN18 CLU COL3A1 CPA2 CXCR4 DNASE1 FAM3B FN1 GNPTAB HDC KIT LRIG1 MUC6 NUPR1 PECAM1 PLVAP PRSS23 REG1B RGMB SDHB SLC9A2 SOX2 TAGLN TPM2 TSC22D3 VIM

Column: gutjnl-75-1-s002.pdf-15-SLC35A2
Genes (41): ACAT2 APOC1 AXIN2 CCK CCL20 CCR6 CD24 CD274 CD79A COL3A1 CYP4F3 FABP5 GNPTAB ICAM2 IL18R1 IL33R IL4R IRAG2 ITGAM MMP2 MZB1 NCOR2 NKG7 NUPR1 PDGFRA PECAM1 PLVAP PMAIP1 POU2F3 PRDM1 PRSS23 PTGS1 SH2D6 SLC39A7 SLC44A3 SMIM24 SOX9 SPINT2 TGFB1 TRAF4 TSC22D3

Column: gutjnl-75-1-s002.pdf-15-IL1RL1
Genes (41): ADGRE1 APOC1 BHLHA15 CCR10 CD14 CD22 CD320 CD33 CD4 CD69 CD86 CLDN3 CLEC3B CLEC9A CTLA4 CXCL13 CXCR5 EOMES EREG FCER1A FOXP3 ICOS IFNG IL10 IL17A IL1A IL21 IL2RA IL4 IL5 IL9 KLRD1 MS4A1 MS4A2 NCOR2 NCR1 NKG7 SIGLEC8 TAC1 TBX21 TNFRSF18

Column: gutjnl-75-1-s002.pdf-15-ID1
Genes (41): AQP5 AREG ATP2A3 AXIN2 CBLIF CCL20 CD24 CDCA7 CDK6 COL3A1 CXCL1 GNPTAB IL1B IL1R2 IL4R ITGAM MMP2 MUC5B MUC6 OST4 PKP2 PMAIP1 POSTN PPA1 PROM1 SCNN1A SDC1 SDHB SLC2A10 SLC35A1 SLC35A2 SLC37A4 SLC39A7 SLC44A3 SOX2 SPDEF SPINT2 TPM1 TRAF4 TSC22D3 VIM

Column: gutjnl-75-1-s002.pdf-15-AQP3
Genes (41): ACAT1 APOD CCKBR CCL21 CD79A COL3A1 CTLA4 CXCL2 CXCL5 CXCL6 CXCR4 FABP4 FN1 GATA3 GNPTAB HDC ICAM2 IFITM2 IL21 KIT KRT18 MMP1 MMP2 MMP3 MUC5B NUPR1 OST4 PDGFRA PKP2 PROX1 PTGS1 PTPRC RARRES2 SLC35A1 SLC35A2 SLC39A7 SOX8 SYP TACSTD2 TCN2 TPM2

Column: gutjnl-75-1-s002.pdf-15-PDGFRB
Genes (41): BHLHA15 CCL21 CCR10 CCR7 CD163 CD19 CD1C CD22 CD27 CD38 CD4 CLEC3B CLEC9A CTLA4 EOMES FABP4 FBLN2 FCER1A ICAM2 IL10 IL11 IL17A IL2 IL21 IL24 MMP3 MS4A1 MZB1 NCR1 NMB NUPR1 PECAM1 PLVAP PTPRC RARRES2 RORC SELL TAC1 TBX21 TNFRSF18 TYROBP

Column: gutjnl-75-1-s002.pdf-15-GNPTAB
Genes (41): ACAT2 ALDH2 APOD AXIN2 CA12 CCL20 CD79A CDCA7 COL3A1 CXCL1 CXCL5 CXCL6 CXCR4 FABP4 FN1 HDC IFITM2 ITGAE ITGAM LGR5 LTB MMP1 MMP2 MZB1 OST4 PECAM1 PKP2 PLVAP PMAIP1 PTGS1 RARRES2 SCNN1A SDHB SLC2A10 SLC39A7 SLC44A3 STMN1 SYP TCN2 TNFRSF19 TPSAB1

Column: gutjnl-75-1-s002.pdf-15-FABP4
Genes (41): ALDOB APOC1 AQP3 BHLHA15 BIRC3 CCL21 CCR10 CCR3 CCR7 CD163 CD22 CD27 CD320 CD79A CLEC3B CXCL13 CXCR5 EOMES EREG FBLN2 FCER1A FOXP3 IL21 IL2RA IL33R KLRD1 MMP2 MS4A1 MS4A2 MZB1 NMB PDGFRB PKP2 PTGS1 RARRES2 SELL SIGLEC8 TAC1 TBX21 TNFRSF18 TPSAB1

Column: gutjnl-75-1-s002.pdf-16-TIGIT
Genes (16): CD163 CD19 CD27 CD4 FOXP3 GATA3 IFNG IL1A IL2 IL2RA IL5 KLRD1 MMP1 SLC35A1 TNFRSF18 TYROBP

Column: gutjnl-75-1-s002.pdf-16-MMP3
Genes (17): CCR4 CCR7 CD3E CD8A CLEC10A CLEC4C CXCL6 CXCR3 FBLN2 HPGDS IL2 IL7R MMP2 NMB SH2D6 TAS1R3 TIGIT

Column: gutjnl-75-1-s002.pdf-16-MZB1
Genes (17): CCK CCKBR CD79A CXCL6 CXCR4 HDC IFITM2 IL18R1 ITGAE LTB NCOR2 NUPR1 PDGFRA PRDM1 SLC2A1 SLC5A5 TPSAB1

Column: gutjnl-75-1-s002.pdf-16-MZB1_1
Genes (17): CD1C CD27 CLEC9A CXCL1 FCER1A IL1A IL2 IL24 IL6 IRF4 PECAM1 PLVAP SELL SLC38A2 SLFN12L TAC1 TGFB1

Column: gutjnl-75-1-s002.pdf-16-CD320
Genes (17): ABCA4 CCR3 CD33 CD86 CLEC10A CXCL13 CXCR5 EREG FOXP3 IFNG IL1A IL2RA IL4 IL9 IRF4 SIGLEC8 TAS1R3

Column: gutjnl-75-1-s002.pdf-16-CD320_1
Genes (17): BHLHA15 CCL21 CCR10 CCR7 CD163 CD19 CD27 CXCL13 FBLN2 FOXP3 IL10 IL11 IL17A MS4A1 NMB PDGFRB SLFN12L

Column: gutjnl-75-1-s002.pdf-16-IL10
Genes (17): CCR4 CD19 CD33 CD38 CLDN3 CLEC9A GATA3 IFNG IL11 IL17A IL1A IL4 IL9 LTB NCR1 NKG7 TIGIT

Column: gutjnl-75-1-s002.pdf-17-Unnamed_1
Genes (22): ABCG2 ALDOB ANPEP APOB APOC3 CYP4F2 FABP2 MTTP MUC3A OAT PLIN2 PTGR1 RBP2 SI SLC15A1 SLC2A5 SLC3A1 SLC51A SLC5A1 SLC6A19 SLC7A7 SLC7A9

Column: gutjnl-75-1-s002.pdf-17-Unnamed_2
Genes (22): ABCG2 ALDOB ANPEP APOB APOC3 CCL25 CCL5 DPEP1 FABP2 KLRB1 MTTP NCOR2 OAT PLIN2 PTGR1 RBP2 SI SLC15A1 SLC51A SLC6A19 SLC7A9 VIL1

Column: gutjnl-75-1-s002.pdf-17-Unnamed_3
Genes (22): ALDOB ANPEP CCL25 CDCA7 CDH17 CDX1 CDX2 CLDN15 CPS1 DMBT1 EPCAM FABP2 HMGB2 MTTP OAT OLFM4 PCNA RBP2 REG1B SI SLC3A1 STMN1

Column: gutjnl-75-1-s002.pdf-17-Unnamed_4
Genes (22): ANPEP ASCL2 AXIN2 CCL25 CD44 CDCA7 CDK6 CPS1 DMBT1 EPCAM HES6 LGR5 LRIG1 OLFM4 PROX1 RAMP1 REG1B RGMB SLC3A1 SMOC2 SOX9 STMN1

Column: gutjnl-75-1-s002.pdf-18-CYP4F3
Genes (40): ADGRG4 AQP11 AQP3 AQP7 BIRC3 CCL23 CCL25 CCL5 CD1C CD2 CD274 CD3E CD68 CD69 CD8A CDH17 CDX2 CLDN15 CPS1 CXCR3 DNASE1 FAM3B IL7R ITGAE KLRB1 LCT MUC17 NCOR2 NKG7 OTOP2 PLIN3 SLC10A2 SLC23A1 SLC26A2 SLC2A2 SLC37A4 SLC51B SMIM24 TCN2 VIL1

Column: gutjnl-75-1-s002.pdf-18-IL7R
Genes (40): ADGRE1 ADGRG4 BHLHA15 CCR10 CD2 CD22 CD38 CD3E CD69 CD8A CLDN3 CLEC10A CLEC3B CLEC9A CPS1 CXCL6 CXCR3 CXCR5 CYP4F2 EOMES EREG FBLN2 IL17A IL2RA IL4 IL9 ITGAE LTB NKG7 PTPRC SIGLEC8 SLC10A2 SLC23A1 SLC2A2 SLC2A5 SLC7A7 TBX21 TIGIT TNFRSF18 TYROBP

Column: gutjnl-75-1-s002.pdf-18-APOC3
Genes (41): ACAT1 ADGRG4 AQP11 AQP3 AQP7 BEST4 BIRC3 CCK CCL5 CCR6 CD2 CD3E CD68 CD8A CDH17 CDX2 CLDN15 CYP4F2 CYP4F3 DMBT1 DNASE1 DPEP1 FAM3B IL7R IRF8 KLRB1 LCT MUC17 MUC2 NCOR2 PDGFRA PLIN3 SLC10A2 SLC23A1 SLC26A2 SLC37A4 SLC51B SMIM24 SYP TCN2 VIL1

Column: gutjnl-75-1-s002.pdf-18-ATOH1
Genes (41): ABCG2 AQP3 BEST2 CCL25 CCR6 CDX1 CDX2 COL3A1 CPS1 CYP4F2 EPCAM FAM3B FAM3D ID3 IL4R IRF8 KRT8 MMP2 OAT PDGFRB PLIN2 PLIN3 POSTN PTGR1 RORC SLC15A1 SLC2A2 SLC2A5 SLC35A1 SLC35A3 SLC38A2 SLC39A7 SLC3A1 SLC51A SLC51B SLC5A1 SLC7A7 SLC7A9 SMIM24 SPDEF TPM1

Column: gutjnl-75-1-s002.pdf-18-RAMP1
Genes (41): ADGRG4 AQP11 ATOH1 CCL5 CD68 CDK6 CFTR CLU CPA3 CYP4F2 CYP4F3 DNASE1 DPEP1 FAM3B FUT4 GNAT3 HES6 IL7R IRF8 KRT18 LCT MKI67 MUC2 PTGDR2 PTGR1 RGMB SDHB SLC2A2 SLC2A5 SLC35A3 SLC37A4 SLC38A1 SLC44A3 SLC51B SLC5A1 SLC6A19 SLC7A9 SOX9 SYP TOP2A TPSAB1

Column: gutjnl-75-1-s002.pdf-18-VIL1
Genes (41): ABCA4 ADGRG4 ALDOB APOD ATOH1 CCK CDX1 CFTR CLDN15 CLEC4C CLU CXCL13 DNASE1 DPEP1 FN1 GATA3 GNAT3 HDC HMGB2 IFITM2 IL2 IL21 IL5 IL6 IL7R KRT18 MLN PCNA PDGFRB PMAIP1 POU2F3 PPA1 PROM1 PTGDR2 PTPRC REG4 SLC38A1 SLC39A8 SLC44A3 SYP TAC1

Column: gutjnl-75-1-s002.pdf-19-CCK
Genes (34): ABCA4 ADGRE1 BHLHA15 CCR10 CCR4 CCR7 CD22 CD33 CD38 CD86 CLDN3 CLEC3B CLEC9A CXCR5 EOMES FBLN2 FOXP3 ICOS IFNG IL10 IL17A IL1A IL24 IL2RA IL4 IL5 IL9 KLRD1 LTB NCR1 SIGLEC8 TBX21 TIGIT TNFRSF18

Column: gutjnl-75-1-s002.pdf-19-NCR1
Genes (34): APOC1 CCL21 CCR3 CCR4 CCR7 CD163 CD19 CD1C CD27 CD320 CD33 CD4 CD86 CLEC4C CXCL13 FCER1A FOXP3 ICOS IFNG IL10 IL11 IL1A IL2 IL21 IL24 IL33R KLRD1 MS4A1 NMB OTOP2 SH2D6 SLC5A1 TAC1 TAS1R3

Column: gutjnl-75-1-s002.pdf-19-MLN
Genes (34): ABCA4 CCL21 CCR4 CD19 CD1C CD22 CD27 CD33 CD38 CD4 CD69 CD79A CD86 CLEC10A CLEC4C CLEC9A CXCR3 FBLN2 FCER1G GNAT3 HPGDS IL18R1 IL6 ITGAE LTB NKG7 PDGFRB PECAM1 PTGDR2 PTPRC RORC SH2D6 SIGLEC8 TGFB1

Column: gutjnl-75-1-s002.pdf-19-AQP11
Genes (34): ABCA4 AQP7 CCL20 CCL5 CCR4 CCR7 CD2 CD33 CD38 CD3E CD79A CLEC10A CLEC9A CPA3 CTLA4 FCER1G FOXP3 IL24 IL5 IL7R KLRB1 MZB1 PDGFRA PECAM1 PLVAP PRDM1 PTGDR2 PTGS1 PTPRC SLC23A1 SLC39A8 SLC6A19 TPSAB1 VIM

Column: gutjnl-75-1-s002.pdf-19-IFITM2
Genes (34): ABCA4 ACAT2 CCK CCL21 CCR3 CCR4 CCR7 CD1C CD2 CD27 CD38 CD3E CD79A CD8A CLEC10A CLEC4C HPGDS IL18R1 IL6 IRAG2 IRF4 ITGAE KLRB1 LTB MLN MMP2 MS4A1 MS4A2 MZB1 PDGFRB PMAIP1 POU2F3 SH2D6 SLC23A1

Column: gutjnl-75-1-s002.pdf-19-FABP4
Genes (34): CCL21 CCR3 CCR4 CCR7 CD1C CD2 CD274 CD86 CLEC10A CLEC9A CPA3 CTLA4 CXCL6 CXCR4 CXCR5 EREG FBLN2 HPGDS ICAM2 ICOS IFNG IL17A IL1A IL24 IL9 KLRD1 MMP3 MS4A1 MS4A2 NCR1 SH2D6 TAS1R3 TGFB1 TIGIT

Column: gutjnl-75-1-s002.pdf-20-Unnamed_1
Genes (5): CEACAM5 MUC17 MUC3A REG4 SLC35A3

Column: gutjnl-75-1-s002.pdf-20-Unnamed_2
Genes (5): CPS1 FABP5 HMGB2 LEFTY1 REG4

Column: gutjnl-75-1-s002.pdf-21-SCNN1B
Genes (41): ABCG2 ACAT1 ANPEP AQP7 AQP8 AREG BEST4 BIRC3 CA12 CCL20 CD14 CD24 CDH17 CDX1 CDX2 EPCAM FAM3D GNPTAB ID1 ID3 IL4R KRT8 MUC2 MUC4 MUC5B NXPE4 OTOP2 PLIN3 PRDM1 PROM1 PRSS23 SATB2 SCNN1A SLC2A1 SLC38A1 SLC44A1 SLC51B SPINT2 TCN2 TPM1 VIL1

Column: gutjnl-75-1-s002.pdf-21-CDX1
Genes (41): ACAT1 ACTA2 AXIN2 BEST2 CA1 CA12 CCL20 CD24 CD44 CDH17 CDK6 CEACAM5 CFTR CXCL1 CXCL2 EPCAM FABP5 FN1 FUT4 GNPTAB HMGB2 ID3 LEFTY1 MUC2 NUPR1 RGMB SATB2 SCNN1B SDHB SLC26A2 SLC35A1 SLC35A3 SLC38A1 SLC39A8 SLC44A1 SLC44A3 SLC9A2 SPINT2 TPM1 VIL1 WFDC2

Column: gutjnl-75-1-s002.pdf-21-FABP2
Genes (41): ABCG2 ALDH2 ALDOB ANPEP ANXA10 AREG ATP2A3 BHLHE40 CD24 CD59 CD68 CDX1 CFTR CLDN18 CPS1 CYP4F3 EPCAM FOXQ1 FUT4 HMGCR IL1B IL1R2 KRT18 KRT8 MUC1 MUC12 OAT PLIN3 SCNN1A SDC1 SDHB SI SLC35A2 SLC7A7 SLC9A2 SMIM24 SPINT2 TACSTD2 TFF2 TPM1 VIL1

Column: gutjnl-75-1-s002.pdf-21-CLDN18
Genes (41): ACAT2 ANXA10 AREG ATP2A3 BHLHE40 CD24 CD59 CD68 CDH17 CDX1 CYP4F3 FABP2 FABP5 FOXQ1 FUT4 GKN2 HMGCR IL1B KRT18 KRT8 LEFTY1 LMNA MUC1 OAT SCNN1A SDC1 SLC2A1 SLC2A10 SLC35A1 SLC35A2 SLC35A3 SLC38A2 SLC39A7 SLC44A1 SLC9A2 SMIM24 SPINT2 TACSTD2 TPM1 TPM2 VIL1

Column: gutjnl-75-1-s002.pdf-21-CD24
Genes (41): ACTA2 ALDOB APOD ATP2A3 BHLHE40 CD4 CD59 CDH17 CDX1 CEACAM5 CLDN18 COL3A1 CPA3 CPS1 EPCAM FABP2 FABP5 FCER1G FOXQ1 FUT4 IL1B IL1R2 IRF8 MMP2 OAT PDGFRA POSTN PRDM1 PTGDR2 PTGS1 SLC35A3 SLC44A1 SMIM24 SPINT2 TFF2 TGFB1 TPM1 TPM2 TPSAB1 VIL1 VIM

Column: gutjnl-75-1-s002.pdf-21-DMBT1
Genes (41): ACAT2 ANO1 ANXA10 CD24 CD44 CDCA7 CDH17 CDX1 CFTR CLDN15 EPCAM FOXQ1 FUT4 HES6 HMGCR IL1R2 IRF8 KRT18 KRT8 LMNA LRIG1 MKI67 MUC17 MUC3A MUC6 PCNA PPA1 PROM1 RAMP1 SDHB SLC35A2 SLC35A3 SLC38A1 SLC44A1 SLC44A3 SOX2 STMN1 TACSTD2 TOP2A TPM1 VIL1

Column: gutjnl-75-1-s002.pdf-21-REG4
Genes (41): ABCG2 ANXA10 APOB APOC3 AQP11 AQP7 AREG CCL25 CD68 CDH17 CDX1 CLDN15 CPS1 CYP4F2 CYP4F3 DMBT1 EPCAM IRF8 KRT8 MMP1 MTTP MUC12 MUC3A PLIN2 PLIN3 PTGR1 RBP2 SDHB SI SLC15A1 SLC2A5 SLC35A3 SLC3A1 SLC51A SLC51B SLC5A1 SLC6A19 SLC7A7 SLC7A9 SMIM24 VIL1

Column: gutjnl-75-1-s002.pdf-21-CCL25
Genes (41): ALDH2 ALDOB CD44 CDCA7 CDH17 CDX1 CDX2 CFTR CLDN15 EPCAM FABP2 FABP5 FUT4 HDC HES6 IL4R IRF8 KRT18 KRT8 LMNA MKI67 MLN MUC17 OAT PCNA PKP2 PPA1 PROM1 PROX1 RAMP1 SDHB SI SLC35A3 SLC37A4 SLC38A1 SLC3A1 SLC44A1 SOX9 STMN1 TOP2A VIL1

Column: gutjnl-75-1-s002.pdf-22-SLC51A
Genes (40): ACTA2 ATOH1 AXIN2 CCL23 CCL5 CD163 CD274 CD38 CD3E CD4 CD59 CD69 CD86 CD8A CLDN3 CLEC10A EREG FABP2 FCER1G INSL5 IRF4 ITGAE KLRD1 MZB1 NCOR2 NKG7 PKP2 PROX1 PTPRC SDC1 SLC15A1 SLC35A1 SLC35A3 SLC39A8 SLFN12L TAC1 TBX21 TGFB1 TIGIT TYROBP

Column: gutjnl-75-1-s002.pdf-22-PCNA
Genes (41): ACSL3 ASCL2 ATOH1 ATP2A3 CA4 CCL5 CD14 CD163 CD4 CDCA7 CEACAM7 COL3A1 FCER1G HES6 HMGCR HPGDS IL1R2 IL4R INSL5 KRT8 LGR5 LMNA LRIG1 MKI67 MZB1 NCOR2 OLFM4 PPA1 PROX1 PTPRC RARRES2 RORC SCNN1A SDC1 SLC2A10 SLC38A2 SMOC2 SOX9 STMN1 TOP2A VIM

Column: gutjnl-75-1-s002.pdf-22-SLC44A1
Genes (41): ACAT2 ACSL3 ACTA2 ANO1 APOB AQP7 BEST4 CA1 CCL23 CCR6 CEACAM7 CLDN15 COL3A1 CYP4F2 DMBT1 FAM3B FAM3D ID1 ID3 IL18R1 IL4R IRF8 LMNA MUC2 OST4 POSTN PPA1 PRDM1 PROM1 PTGS1 RORC SLC2A1 SLC2A10 SLC35A1 SLC38A1 SLC38A2 SLC39A7 SLC6A19 SLC7A9 TPM2 TRAF4

Column: gutjnl-75-1-s002.pdf-22-OST4
Genes (41): ABCG2 ACSL3 ACTA2 ANO1 BEST4 CCL23 CCR6 CD274 CEACAM7 CFTR COL3A1 CXCR3 EPCAM FAM3D FCER1A GNPTAB ID1 ID3 IL11 IL18R1 IL4R MMP2 MUC12 MUC2 MUC4 PDGFRA PKP2 PLIN3 PLVAP POSTN PPA1 PRDM1 PROM1 PRSS23 PTGS1 RORC SDHB SLC38A1 SLC7A7 SPDEF TRAF4

Column: gutjnl-75-1-s002.pdf-22-PPA1
Genes (41): ADGRE1 ALDH2 APOC1 BHLHA15 CCR10 CCR6 CD163 CD22 CD33 CLDN3 CLEC10A CLEC3B CXCR3 CXCR5 EOMES EREG FBLN2 FCER1A FOXP3 HPGDS IFNG IL10 IL11 IL24 IL2RA IL33R IL4 IL9 IRF4 LTB MS4A2 NCR1 NMB PDGFRB PLVAP RARRES2 SIGLEC8 TACSTD2 TBX21 TNFRSF18 TYROBP

Column: gutjnl-75-1-s002.pdf-22-CLDN18
Genes (41): ACAT1 ACSL3 ACTA2 ALDH2 ATOH1 CCL23 CCR6 CPA3 CXCL5 FAM3D GNAT3 GNPTAB HDC IFITM2 IL18R1 IL4R IL6 MLN MS4A2 NMB OST4 PKP2 PMAIP1 PROX1 SCNN1A SDC1 SI SLC2A1 SLC35A1 SLC37A4 SLC38A2 SLC39A7 SLC39A8 SLC3A1 SLC9A2 SLFN12L SOX9 SPINT2 SYP TPSAB1 TRAF4

Column: gutjnl-75-1-s002.pdf-22-CCL23
Genes (41): ACTA2 ADGRG4 ALDH2 APOD BEST4 BHLHA15 CCR10 CCR6 CD1C CD22 CD274 CLDN3 CLEC4C CLEC9A CXCR3 EOMES EREG GNAT3 ID1 IFNG IL17A IL18R1 IL2 IL24 IL2RA IL33R IL4 IL4R MLN POSTN PRDM1 SATB2 SDC1 SIGLEC8 SLC2A2 SLC37A4 SLC38A1 TAS1R3 TNFRSF18 TPM2 TPSAB1

Column: gutjnl-75-1-s002.pdf-22-MMP1
Genes (41): ABCA4 ADGRG4 ATOH1 CCR7 CD274 CD86 CDK6 CLEC4C CPA3 CXCL13 CXCL6 EREG GATA3 GNAT3 HPGDS ICOS IFITM2 IFNG IL18R1 IL2 IL21 IL5 IL6 KLRD1 MS4A2 MUC2 PMAIP1 PTPRC SATB2 SDC1 SLC2A1 SLC2A5 SLC39A8 SLC44A3 SLC6A19 SLFN12L SMIM24 SYP TAC1 TPM1 TRAF4

Column: gutjnl-75-1-s002.pdf-23-CLEC9A
Genes (7): ADGRE1 BHLHA15 CD33 CXCR3 IL10 IL4 SIGLEC8

Column: gutjnl-75-1-s002.pdf-23-POSTN
Genes (6): CXCL6 IL7R IRAG2 IRF4 PDGFRB SLC37A4

Column: gutjnl-75-1-s002.pdf-23-MMP2
Genes (7): AQP11 CD274 CD4 CXCR3 FCER1G GNPTAB SLC10A2

Column: gutjnl-75-1-s002.pdf-23-WFDC2
Genes (7): ADGRE1 ATOH1 CD4 CLDN3 FCER1G IFNG IL9

Column: gutjnl-75-1-s002.pdf-23-MMP3
Genes (7): CCL23 CCR3 CCR7 IL17A IL1A MS4A1 TAS1R3

Column: gutjnl-75-1-s002.pdf-23-GATA3
Genes (7): CCR4 CLEC4C FABP4 IL11 INSL5 ITGAE MUC1

Column: gutjnl-75-1-s002.pdf-23-FOXP3
Genes (7): ABCA4 CD320 CD33 CXCR5 KLRD1 NKG7 NMB

Column: gutjnl-75-1-s002.pdf-23-IL11
Genes (7): CD1C CD33 FABP4 IL17A IL33R IL9 MMP3

Column: gutjnl-75-1-s002.pdf-27-Gene
Genes (23): ALDOB ANPEP ASCL2 CDCA7 CDX1 CDX2 DMBT1 GKN1 GKN2 HES6 HMGB2 LEFTY1 LGR5 LRIG1 OLFM4 RAMP1 REG1B REG4 SMOC2 SOX2 STMN1 TFF2 TNFRSF19

Column: gutjnl-75-1-s002.pdf-28-Unnamed_1
Genes (39): ACTA2 ALDH2 ANO1 ANXA10 AREG ATP2A3 BHLHE40 BIRC3 CD59 CD68 CEACAM5 CLDN18 CYP4F3 FAM3B FOXQ1 GKN2 HMGCR ID1 ID3 IL1B IL1R2 KRT18 KRT8 LMNA MUC1 POSTN PTGR1 SCNN1A SCNN1B SLC2A1 SLC2A10 SLC38A2 SLC44A1 SLC5A5 SLC9A2 SMIM24 TACSTD2 TAGLN TFF2

Column: gutjnl-75-1-s002.pdf-28-Unnamed_2
Genes (39): ACAT2 ACTA2 ALDH2 ANO1 ANXA10 ATP2A3 BHLHE40 BIRC3 CD24 CD59 CLDN18 CLU COL3A1 FABP5 FAM3B FOXQ1 FUT4 GKN2 HMGB2 HMGCR ID3 IL1R2 KRT18 KRT8 LMNA MKI67 MUC1 PCNA POSTN PTGR1 SLC2A10 SLC44A1 SLC9A2 STMN1 TACSTD2 TAGLN TFF2 TOP2A TPM2

Column: gutjnl-75-1-s002.pdf-28-Unnamed_3
Genes (39): ACAT1 ACSL3 ANXA10 APOD AQP5 ATP4A ATP4B CA12 CBLIF CCKBR CD24 CD59 CDK6 CHIA CLDN18 CLU CPA2 CXCR4 FAM3B FAM3D HDC KIT LRIG1 MMP2 MUC6 NUPR1 PLVAP PRSS23 PTGS1 RAMP1 REG1B RGMB RORC SLC9A2 SPDEF TAGLN TPM2 TSC22D3 VIM
